Paper: PMC8985853
Source: Rummagene, which extracts columns of genes from supplementary tables. Genes are given as human symbols even where the study used another organism, and not in the table's order.

Column: Table_1.XLS-A_total_of_4361_immune-related-Unnamed_1
Caption: of lncRNAs between cancer tissues and normal tissues. Among them, 4,361 irlncRNAs were obtained (**Supplementary Table 1**)  Click here for additional data file
Genes (762): ABCC4 ACKR1 ACKR3 ACKR4 ACO1 ACTA1 ACTG1 ACVR1B ACVR1C ACVR2A ACVR2B ACVRL1 ADAR ADCYAP1R1 ADIPOR1 ADIPOR2 ADM2 ADRB2 AEN AGER AGRP AGT AGTR1 AHNAK AIMP1 AKT1 AKT2 AKT3 ALB AMHR2 ANGPT1 ANGPTL1 ANGPTL2 ANGPTL4 ANGPTL6 ANGPTL7 ANXA6 APLN APLNR APOBEC3A APOBEC3F APOBEC3H APOH APOM AQP9 AR ARG2 ARRB1 ARTN AVPR1A AZGP1 B2M BACH2 BCL10 BCL3 BECN1 BIRC5 BMP1 BMP3 BMP4 BMP5 BMP6 BMP7 BMP8A BMP8B BMPR1A BMPR1B BMPR2 BPHL BRD8 BST2 BTC BTK C3 C3AR1 C5 C5AR1 C5AR2 CACYBP CALCB CALCR CALCRL CALR CAMP CANX CBL CBLB CBLC CCL11 CCL13 CCL14 CCL16 CCL18 CCL19 CCL2 CCL20 CCL21 CCL22 CCL23 CCL26 CCL3 CCL3L3 CCL4 CCL4L1 CCL5 CCL7 CCL8 CCR1 CCR10 CCR4 CCR5 CCR6 CCR7 CCR8 CD14 CD1C CD1D CD1E CD247 CD28 CD320 CD4 CD40LG CD70 CD74 CD79A CD79B CD81 CD86 CD8A CD8B CDH1 CDK4 CDNF CGB7 CHGA CHGB CHIT1 CHP1 CHUK CKLF CLCF1 CLEC11A CMA1 CMKLR1 CMTM1 CMTM2 CMTM3 CMTM4 CMTM6 CMTM7 CNTF CORT CREB1 CRHR2 CRIM1 CRIPTO CRLF1 CRLF3 CSF1 CSF1R CSF2 CSF2RB CSF3 CSF3R CSK CSRP1 CST4 CTF1 CTLA4 CTSB CTSE CTSL CTSS CX3CL1 CX3CR1 CXCL1 CXCL10 CXCL11 CXCL12 CXCL13 CXCL2 CXCL6 CXCL8 CXCL9 CXCR1 CXCR3 CXCR4 CXCR5 CXCR6 CYBB CYLD CYSLTR1 CYSLTR2 DAXX DCK DDX17 DEFB1 DES DHX58 DKK1 DLL4 DMBT1 DUOX2 EBI3 ECD EDN3 EDNRA EDNRB EED EGF EIF2AK2 ELAVL1 ELN ENDOU ENG EPOR ESM1 ESR1 ESR2 ESRRA ESRRG F2R FAM3C FASLG FCER1G FCGR3A FCGR3B FGA FGF1 FGF10 FGF11 FGF12 FGF13 FGF14 FGF17 FGF2 FGF22 FGF23 FGF5 FGF7 FGF8 FGF9 FGFR1 FGFR2 FGFR3 FGFR4 FGFRL1 FGR FLT1 FLT3 FLT3LG FLT4 FOS FPR1 FPR2 FYN GALR2 GBP2 GCGR GDF11 GDF3 GDF5 GDF6 GDF7 GDF9 GDNF GFAP GHR GHRL GIPR GKN1 GLP2R GMFB GMFG GNAI1 GNLY GNRH1 GNRH2 GNRHR GPER1 GPI GPR17 GRB2 GREM1 GREM2 GRN GRP HAMP HBEGF HCK HDAC1 HDGF HFE HGF HLA-DMB HLA-DOB HLA-DPA1 HLA-DPB1 HLA-DQA1 HLA-DQA2 HLA-DQB1 HLA-DRA HLA-DRB1 HLA-DRB5 HLA-E HLA-G HMGB1 HMOX1 HNF4A HNF4G HRAS HSPA1L HSPA2 HSPA4 HSPA5 HTR3A HTR3E ICAM1 ICOS IDO1 IFIH1 IFNAR1 IFNAR2 IFNE IFNG IFNGR2 IFNLR1 IGF1 IGF1R IGF2 IGF2R IKBKB IKBKE IKBKG IL10 IL10RA IL10RB IL11 IL11RA IL12B IL12RB1 IL13RA1 IL13RA2 IL15 IL15RA IL16 IL17B IL17C IL17D IL17RA IL17RC IL17RD IL17RE IL18 IL18RAP IL1A IL1B IL1R1 IL1RN IL20RB IL21R IL22RA1 IL22RA2 IL23A IL23R IL24 IL27 IL2RA IL2RB IL31RA IL32 IL33 IL34 IL36R IL37 IL3RA IL4R IL5 IL5RA IL6 IL6ST IL7R ILK INHA INHBA INHBB INHBC INHBE INSL3 INSR IREB2 IRF1 IRF5 IRF7 IRF9 ISG15 ISG20L2 ITGAL ITGAV ITGB2 JAG1 JAG2 JAK1 JAK2 JUN KCNH2 KDR KIR2DL3 KIR2DL4 KIR3DL2 KITLG KL KLRC1 KLRC2 KLRD1 KLRK1 KNG1 KRAS LAT LCK LCP2 LEFTY1 LEFTY2 LEPR LGR4 LHB LIF LIFR LIMS1 LMBR1 LRP1 LRSAM1 LTA LTB LTB4R LTB4R2 LTBP1 LTBP2 LTBP3 LTBP4 LYZ MALT1 MANF MAP2K1 MAP3K14 MAP3K8 MAPK1 MAPK14 MAPK3 MAPK8 MAPT MARCO MASP2 MC1R MET MMP9 MPL MR1 MSR1 MUC4 MX2 MYDGF NAMPT NCR1 NCR3 NDP NEDD4 NENF NEO1 NFAT5 NFATC1 NFATC2 NFATC3 NFATC4 NFKBIA NFKBIB NFKBIZ NGF NGFR NLRX1 NOD1 NODAL NOS1 NOX5 NPPA NPPC NPR1 NPR3 NR1D1 NR1D2 NR1H4 NR1I2 NR1I3 NR2C1 NR2C2 NR2E3 NR2F1 NR2F2 NR2F6 NR3C1 NR3C2 NR4A1 NR4A2 NR4A3 NR5A2 NR6A1 NRAS NRG2 NRG3 NRG4 NRP1 NRP2 NRTN NTF4 NTS NUDT6 OAS1 OGFR OGN OLR1 OPRD1 OPRL1 ORM1 OSGIN1 OSM OSMR OXT OXTR PAK1 PCSK1 PCSK2 PDCD1 PDF PDGFA PDGFB PDGFC PDGFD PDGFRA PDGFRB PDGFRL PDIA3 PDK1 PENK PGF PGR PIK3CA PIK3CB PIK3CD PIK3CG PIK3R1 PIK3R2 PIK3R3 PIK3R5 PLA2G2A PLAU PLAUR PLCG1 PLCG2 PLSCR1 PLXNA1 PLXNA3 PLXNA4 PLXNB1 PLXNB2 PLXNC1 PLXND1 PML PNOC POMC PPARA PPARD PPARG PPBP PPIA PPP3CA PPP3CB PPP3CC PPP3R1 PPP4C PRDX1 PRDX2 PRKCQ PRLR PROC PROK2 PSPN PTGDR PTGDS PTGER1 PTGER2 PTGER3 PTGFR PTH1R PTH2R PTK2 PTK2B PTN PTPN11 PTPN6 PTX3 PYY RABEP1 RABEP2 RAC1 RAC2 RAC3 RARB RARG RASGRP1 RELA RLN1 RNASE2 RNASEL ROBO1 ROBO2 ROBO3 RORA RORB RSAD2 RXRA RXRB RXRG S100A6 S1PR1 S1PR2 SAA1 SAA2 SBDS SCGB3A1 SCT SDC1 SDC2 SDC3 SDC4 SECTM1 SEMA3A SEMA3B SEMA3C SEMA3D SEMA3F SEMA3G SEMA4A SEMA4B SEMA4C SEMA4D SEMA4F SEMA4G SEMA5B SEMA6B SEMA6C SEMA6D SEMA7A SH3BP2 SHC1 SHC2 SHC3 SHC4 SKIC2 SLC11A1 SLIT1 SLIT2 SOCS3 SOD1 SORT1 SOS1 SOS2 SP1 SPINK5 SPP1 SRC SST SSTR1 SSTR5 STAT1 STAT3 SYK TACR1 TANK TBK1 TCF7L2 TEK TFR2 TFRC TG TGFA TGFB1 TGFB2 TGFB3 TGFBR1 TGFBR2 TGFBR3 THPO THRA THRB TIE1 TLR1 TLR7 TLR8 TMPRSS6 TNC TNFAIP3 TNFRSF10A TNFRSF10B TNFRSF11A TNFRSF11B TNFRSF12A TNFRSF13B TNFRSF13C TNFRSF14 TNFRSF17 TNFRSF18 TNFRSF19 TNFRSF1A TNFRSF21 TNFRSF25 TNFRSF4 TNFRSF9 TNFSF10 TNFSF12 TNFSF13 TNFSF13B TNFSF14 TNFSF15 TNFSF4 TNFSF8 TOR2A TPM2 TPT1 TRAF3 TRIM22 TRIM27 TRIM5 TSHR TSLP TXK TXLNA TYK2 TYMP TYROBP UCN UCN2 UNC93B1 UTS2B VAV1 VAV2 VAV3 VCAM1 VDR VEGFA VEGFB VEGFC VIM VIP VIPR1 VIPR2 VTN WNT5A XCL1 XCL2 ZAP70 ZYX
